Paper: PMC9048460
Gene lists read by software from the paper's tables and supplementary files (Rummagene). Names were converted to human gene symbols, whatever the organism studied; row order is not kept.

Column: WJG-28-1508.nxml--Unnamed_0
Caption: patient samples have been compared to (1) Only HC; (2) Only to benign BTD; (**3**)  Proteins associated with poor outcome in cholangiocarcinoma patientsTissueCDH17HHLA2KL-6KLK11LC3MMP-7iCCA (n = 35)PD-L1S100PuPauPARBiomarker panel: CEA, AFP, and Ki67SerumCIAPIN1DKK1 + CA19-9MUC5ACOPNOPN/tumor volumeS100A6CCA (n = 117), HC (n = 76)Biomarker panel: S100A9, MUC5AC, TGF-β1, Ang-2, and CA19-9
Genes (12): MUC5AC, CD274, SPP1, S100A6, HHLA2, S100P, MUC1, CIAPIN1, CDH17, MMP7, KLK11, MAP1LC3A
